Paper: PMC11203038
Source: Rummagene, which extracts columns of genes from supplementary tables. Genes are given as human symbols even where the study used another organism, and not in the table's order.

Column: genes-15-00657.nxml-Table_1-HGNC
Genes (39): ADGRL3, ANKRD16, ANKRD42, ARHGEF38, ASB2, ATRAID, BCL6B, CALML6, CASR, CATIP, CBLN1, CCDC78, CEP63, CEP83, CKAP2, CLDN1, CLDN18, CLDN19, CLDN7, EFNA1, FABP2, FAM187A, FAM3D, FBXO24, FOXH1, GJA10, GJA3, GJC2, GNA15, GTF2IRD2, GTF2IRD2B, H1-8, HMMR, HNF1A, HSPB1, IKZF5, IL17C, KIZ, NALF2

Column: genes-15-00657.nxml-Table_1-HGNC_1
Genes (41): MGAT4D, MSMP, MYBPC3, MYL5, NEBL, NECTIN3, NEXN, NPC1L1, OLFML2A, OTULIN, PDX1, PHF21A, PODN, PRR14, RBM14, RHBDL2, RNF4, SCLT1, SERINC5, SLC35G2, SLC35G3, SLC35G4, SLC35G5, SLC35G6, SLC6A14, SLC6A6, SNRNP48, SPATA21, STXBP6, TGFB1, TGFB2, TLCD2, TMEM218, TNNC1, TNNC2, TSPAN12, WSB1, ZBED5, ZBED8, ZC3H7B, ZNF91

Column: genes-15-00657.nxml-Table_2-HGNC
Genes (10): CDH1, CDH11, CDH12, CDH13, CDH15, CDH2, CDH3, CDH4, CDH5, CDH6

Column: genes-15-00657.nxml-Table_3-Ephron_Genes
Genes (11): EPHA10, EPHA2, EPHA3, EPHA4, EPHA5, EPHA6, EPHA7, EPHA8, EPHB2, EPHB3, EPHB4

Column: genes-15-00657.nxml-Table_3-Unnamed_2
Genes (8): EFNA1, EFNA2, EFNA3, EFNA4, EFNA5, EFNB1, EFNB2, EFNB3
